Paper: PMC9072607 (part 6 of 7)
Source: Rummagene, which extracts columns of genes from supplementary tables. Genes are given as human symbols even where the study used another organism, and not in the table's order.

Column: 13619_2022_118_MOESM4_ESM.xlsx-EEC_human_vs_mouse-Fig_3A-Unnamed_0
Genes (2467): A1CF, AAK1, AASDH, ABCA5, ABCA6, ABCA7, ABCB8, ABCB9, ABCC1, ABCC2, ABCD4, ABCF2, ABCG1, ABHD11, ABHD15, ABHD16A, ABHD17B, ABHD17C, ABHD3, ABHD8, ABLIM1, ACACA, ACAD10, ACADSB, ACADVL, ACBD4, ACBD5, ACE, ACE2, ACER2, ACOT7, ACOX2, ACSL1, ACSS1, ACTN1, ACTR10, ACTR1A, ACTR1B, ACTR3, ACTR5, ACVR2B, ACVRL1, ACYP2, ADAM10, ADAMTS15, ADAP1, ADAT2, ADCK5, ADCY2, ADCY8, ADCY9, ADGB, ADGRA3, ADGRG1, ADGRG7, ADIPOR1, ADIPOR2, ADK, ADNP, ADPRH, ADRA2A, ADSL, AEBP2, AEN, AFAP1, AFP, AGAP1, AGFG2, AGPAT5, AGRN, AHCY, AHCYL2, AHI1, AHR, AIFM1, AK1, AK2, AKAP8, AKAP8L, AKIRIN1, AKR1B1, AKT1, ALDH16A1, ALDH1A1, ALDH1B1, ALDH3A2, ALDH6A1, ALDOB, ALDOC, ALG12, ALG2, ALG5, ALG6, ALOX5AP, AMER1, AMMECR1L, AMOT, AMOTL2, AMPD2, AMPD3, AMT, ANAPC2, ANGEL2, ANGPTL4, ANKIB1, ANKRD13A, ANKRD16, ANKRD37, ANKRD39, ANKRD40, ANKRD44, ANKRD52, ANKRD54, ANKS1A, ANKS6, ANO10, ANO6, ANO9, ANTXR2, ANXA4, ANXA5, ANXA6, ANXA7, AOC1, AP1G2, AP1S2, AP3B1, AP3B2, AP4M1, APBA3, APBB1, APBB2, APLP1, APOA1, APOA4, APOBEC1, APPL1, APPL2, AQP11, AQP3, AQR, ARAP1, ARAP2, ARFGAP3, ARFGEF1, ARFGEF2, ARG2, ARHGAP10, ARHGAP18, ARHGAP26, ARHGAP33, ARHGAP4, ARHGAP44, ARHGDIB, ARHGEF1, ARHGEF10L, ARHGEF11, ARHGEF12, ARHGEF16, ARHGEF19, ARHGEF2, ARHGEF37, ARHGEF38, ARHGEF40, ARHGEF5, ARHGEF7, ARID3A, ARIH1, ARK2N, ARL13B, ARL14, ARL14EP, ARL4D, ARL5B, ARMC10, ARMCX3, ARMCX4, ARMCX6, ARNT, ARNT2, ARRDC3, ASAH1, ASAP2, ASCC3, ASCL2, ASGR1, ASH1L, ASIC5, ASNS, ASNSD1, ASPHD1, ASRGL1, ASXL1, ASXL2, ATAD2B, ATF1, ATF2, ATF6, ATG2A, ATG4A, ATG4D, ATL2, ATM, ATP11B, ATP13A2, ATP2C1, ATP6V1C1, ATP8B2, ATRX, ATXN1, ATXN7L3, AUTS2, AZGP1, AZIN1, B2M, B3GALT4, B3GALT5, B3GNT2, B3GNT5, B3GNT8, B4GALNT1, B4GALT1, B4GALT5, B4GALT6, B4GALT7, B9D2, BACE1, BACH1, BAG4, BAHD1, BAIAP2, BAIAP2L2, BARX2, BATF2, BCAR3, BCAT2, BCKDHB, BCKDK, BCL11A, BCL11B, BCL2L1, BCL2L2-PABPN1, BCL6, BCL7C, BCL9, BCO1, BCOR, BDNF, BHLHE40, BICD1, BIN1, BIRC6, BLNK, BMP2, BMP2K, BMPR1A, BOD1L1, BOLA3, BPNT1, BRAF, BRCC3, BRD1, BRF2, BRSK2, BTBD1, BTBD9, BTRC, BZW2, C1GALT1, C1QTNF4, C1RL, C1orf53, C7, CAB39, CACHD1, CACNA1C, CACNA1D, CACNB2, CACNB3, CACTIN, CACUL1, CADM2, CALCOCO2, CALY, CAMK2G, CAMTA1, CAPG, CAPN12, CAPN13, CAPN15, CAPN2, CAPRIN1, CAPRIN2, CAPSL, CARM1, CASKIN2, CASP3, CASP8, CATSPER2, CBFA2T3, CBL, CBX4, CC2D1A, CC2D2A, CCDC112, CCDC126, CCDC28B, CCDC57, CCDC88B, CCNE1, CCNF, CCNH, CCNK, CCNT2, CCT2, CCT7, CD151, CD177, CD1D, CD36, CD37, CD40, CD46, CD59, CD79B, CDC14A, CDC16, CDC34, CDC37L1, CDC42BPA, CDC42EP1, CDC42EP3, CDC42EP4, CDC42SE1, CDC50A, CDH24, CDHR2, CDHR3, CDK13, CDK14, CDK4, CDK5RAP2, CDK6, CDK9, CDKN1C, CDKN2B, CDKN2C, CDR2, CDS1, CDS2, CDYL, CEACAM20, CEBPD, CELA1, CELF3, CELF4, CEP164, CEP41, CEP57, CEP83, CEPT1, CERKL, CERS4, CES1, CETN3, CFAP65, CFL2, CFLAR, CGNL1, CGREF1, CHCHD10, CHCHD5, CHCHD6, CHD1, CHD2, CHD3, CHD5, CHD6, CHD7, CHD8, CHIC1, CHID1, CHKA, CHM, CHN2, CHODL, CHORDC1, CHP2, CHPF2, CHTOP, CHUK, CIB1, CIDEC, CIMAP1B, CITED4, CKAP2, CKB, CKS1B, CKS2, CLASP1, CLASRP, CLCA1, CLCN5, CLCN7, CLDN2, CLDN23, CLEC11A, CLK1, CLK4, CLMP, CLP1, CLPTM1, CLSTN1, CLSTN3, CLU, CMTM7, CMTM8, CMTR1, CNDP2, CNFN, CNIH4, CNKSR3, CNNM1, CNNM4, CNOT3, CNOT6, CNOT6L, CNPY3, CNR1, COL8A1, COPB2, COPS3, COPS4, COPS5, COPS7A, COQ2, COQ5, CORO1A, CORO1C, CORO2A, COX11, COXFA4L3, CPD, CPEB2, CPNE2, CPNE3, CPS1, CPSF3, CR1, CRAMP1, CRAT, CREB3L1, CREB3L2, CREBBP, CREG1, CRIM1, CRIP1, CRTC2, CRTC3, CRY1, CRYBA2, CRYZL1, CSK, CSNK1G1, CSNK1G3, CSNK2A2, CSRNP2, CSRP1, CSRP2, CTBS, CTSC, CTTN, CUL2, CUL3, CUL4B, CWC22, CWF19L1, CXXC1, CXXC5, CYB561D2, CYB5D2, CYB5R1, CYB5R4, CYP27A1, CYP2S1, CYP2U1, CYP39A1, CYP4B1, CYTH1, D2HGDH, DAB1, DAB2IP, DAPK1, DAPK2, DAPP1, DCBLD1, DCLRE1A, DCP1A, DCUN1D5, DCX, DDAH1, DDO, DDX39A, DDX39B, DDX47, DDX50, DDX54, DDX55, DDX56, DEDD2, DEGS1, DENND1A, DENND3, DENND4B, DENND4C, DENND5B, DENND6A, DEPTOR, DESI1, DFFA, DGKD, DHODH, DHRS1, DHRS3, DHX15, DHX29, DHX30, DIAPH1, DIDO1, DIMT1, DIP2A, DIP2C, DLD, DLG4, DLK1, DLL4, DLST, DMTF1, DMWD, DMXL1, DNAJB1, DNAJB14, DNAJB4, DNAJC12, DNAJC13, DNAJC16, DNAJC17, DNAJC2, DNAJC6, DNAJC9, DNASE1, DNASE2, DNER, DNM2, DNMT1, DOCK5, DOCK7, DOCK8, DOCK9, DOK1, DOLPP1, DPEP1, DPM1, DRG1, DRG2, DSC2, DSEL, DST, DTX2, DTX3, DTX3L, DTYMK, DUOX1, DUS3L, DUSP1, DUSP11, DUSP2, DUSP22, DYNC2H1, DYRK1B, DYRK2, DYRK3, DZIP3, E2F5, EBF1, EBPL, ECE1, ECHDC2, ECHS1, EDEM1, EDEM2, EDN1, EEIG1, EFHC1, EFNA1, EFNB1, EFTUD2, EGFR, EHD1, EHF, EHMT1, EHMT2, EIF1AY, EIF2AK1, EIF2AK3, EIF2AK4, EIF2B4, EIF4E3, EIF4EBP1, EIF4G3, ELAVL1, ELF2, ELF3, ELK4, ELMO2, ELMOD3, ELOVL4, ELOVL5, ELOVL6, EMB, EMC8, EMC9, EML3, EML6, EMP2, ENAH, ENKD1, ENOX2, ENPEP, ENPP2, ENTPD2, ENTPD3, ENTPD4, ENTPD7, EOGT, EP400, EPAS1, EPC2, EPHA1, EPHX2, EPN2, EPOR, EPS15L1, ERBB2, ERC1, EREG, ERI3, ERLIN2, ERN1, ERO1B, ERP44, ESRRA, ETHE1, ETS1, ETV3, ETV4, EXD2, EXOC6B, EXOSC5, EXOSC7, EXOSC9, EXT1, EXTL2, EZH1, F10, F11R, F2RL1, F3, FABP1, FABP6, FAF2, FAM114A1, FAM114A2, FAM117A, FAM135A, FAM13A, FAM149B1, FAM162A, FAM167A, FAM168A, FAM171B, FAM177A1, FAM184A, FAM193A, FAM20B, FAM217B, FAM234B, FAM3C, FAM53A, FAM76A, FAM89B, FARP1, FARP2, FARSA, FASN, FASTKD3, FAXDC2, FBLN2, FBP1, FBRSL1, FBXL17, FBXL19, FBXL3, FBXL5, FBXO32, FBXO36, FBXW5, FBXW9, FCHO2, FCHSD2, FEM1B, FERMT1, FFAR4, FGD1, FGD2, FGD4, FGF14, FGF9, FGFBP3, FGL2, FHIP1B, FHIP2A, FHL2, FKBP15, FKBP1B, FKBP4, FKBP5, FKBP9, FLII, FLOT1, FLVCR1, FMO1, FMR1, FNDC3B, FNIP2, FOLH1, FOXJ3, FOXK2, FOXO3, FOXRED1, FRAT2, FRMD4A, FRMD4B, FRRS1, FRY, FSD1L, FSTL4, FUBP1, FUCA2, FUNDC1, FUNDC2, FURIN, FXYD6, FYN, FZD4, FZD5, FZR1, G2E3, G6PC3, GAA, GABARAPL1, GABBR1, GABBR2, GABPB1, GABPB2, GADD45B, GAL3ST1, GALE, GALK1, GALK2, GALNT10, GALNT13, GALNT2, GALNT6, GALNT7, GANC, GAPDH, GAPVD1, GARIN5A, GAS6, GATA5, GATA6, GATAD2A, GATAD2B, GBP6, GC, GCFC2, GCK, GCNT1, GDAP1, GDF15, GDPD1, GDPD3, GEM, GFM1, GFM2, GGCT, GGPS1, GHR, GIMD1, GIPR, GIT2, GK5, GLIPR2, GLIS3, GLO1, GLOD5, GLS, GMEB1, GMPR, GMPR2, GNA13, GNAI3, GNAO1, GNAZ, GNL3L, GNPDA2, GNPTG, GOLGA1, GORASP2, GPA33, GPAT3, GPATCH2, GPATCH2L, GPATCH8, GPR107, GPR137B, GPR22, GPR35, GPRASP1, GPRC5A, GPRC5C, GPS1, GPT, GPT2, GRAMD1A, GRAMD1B, GRB7, GRHPR, GRIA4, GRIK5, GRIN2C, GRPEL2, GRTP1, GSK3B, GSPT1, GSR, GSTO2, GSTZ1, GTF2A1, GTF2B, GTF2IRD1, GTPBP2, GTPBP4, GULP1, GXYLT1, GXYLT2, H6PD, HACD1, HACE1, HACL2, HAGHL, HCFC2, HCN1, HCN4, HDAC10, HDAC4, HDHD2, HDHD3, HEATR5A, HEBP1, HEBP2, HECTD1, HELQ, HEMK2, HEPH, HERC1, HERC6, HES1, HES6, HEXB, HGFAC, HGS, HIBADH, HIC2, HIF1AN, HIP1R, HIPK2, HLA-DMB, HM13, HMGCS1, HMOX2, HNRNPLL, HOMER1, HOXA10, HOXA5, HOXB7, HOXB9, HOXC6, HPCA, HPD, HPRT1, HR, HRAS, HS2ST1, HS6ST1, HS6ST2, HSBP1L1, HSF1, HSF2, HSPA14, HSPA1B, HSPA4, HSPB1, HSPBAP1, HSPE1-MOB4, HUNK, HYAL2, ICA1L, ICOSLG, ID4, IDH3A, IER5, IER5L, IFIT2, IFITM1, IFNGR1, IFNGR2, IFT172, IFT27, IGF1R, IGFBP2, IGFBP4, IHH, IKBKB, IKZF4, IL11RA, IL13RA1, IL18R1, IL22RA1, IL2RG, IL4R, IL6R, IL6ST, ILDR1, IMPA1, IMPDH1, ING1, ING3, INPP1, INPP4A, INPP5E, INPP5F, INPP5J, INSIG2, INSR, IP6K1, IPMK, IPO7, IPO8, IQGAP2, IQGAP3, IRS1, IRS2, ISG15, ISOC2, ITCH, ITGA1, ITGA3, ITGA6, ITGAE, ITGAV, ITPR1, ITSN2, IVNS1ABP, IWS1, JADE1, JAK2, JARID2, JPH4, JRK, JTB, KALRN, KANSL3, KAT2A, KAT6A, KATNA1, KATNAL1, KBTBD3, KBTBD7, KBTBD8, KCNAB3, KCNC3, KCNH3, KCNH6, KCNJ3, KCNJ6, KCNK3, KCNK5, KCNS3, KCNT1, KCTD11, KCTD13, KCTD21, KDM1A, KDM2A, KDM2B, KDM4A, KDM4C, KDM5A, KDM5C, KDM5D, KDSR, KHDRBS3, KHNYN, KIAA1549, KIAA1958, KIF13B, KIF1A, KIF1B, KIF1C, KIF21A, KIF2A, KIF9, KIT, KL, KLC2, KLC4, KLF11, KLF16, KLF2, KLF7, KLF9, KLHDC8A, KLHDC8B, KLHL18, KLHL2, KLHL23, KLHL32, KLHL42, KLHL7, KLHL8, KLHL9, KMT2B, KPNA3, KRT10, KRT7, LACC1, LAMP2, LANCL1, LANCL2, LANCL3, LAP3, LARP4, LARP4B, LARP6, LARS2, LCMT1, LCN2, LDB1, LDB3, LDLRAP1, LGALS3, LGMN, LGR4, LHFPL2, LHPP, LHX1, LIMD1, LIMK2, LIMS3, LIN54, LIPA, LIPG, LIPH, LMBR1, LMBR1L, LMNB2, LMO7, LNPEP, LNX1, LNX2, LONRF1, LPCAT3, LPCAT4, LPIN2, LPIN3, LRCH1, LRCH3, LRCH4, LRFN3, LRIG3, LRP12, LRP5, LRP6, LRRC1, LRRC24, LRRC28, LRRC40, LRRC49, LRRC58, LRRC8A, LRRC8C, LRRC8D, LRRCC1, LRRFIP1, LRWD1, LSG1, LSM7, LSR, LTBP4, LTV1, LUC7L, LUZP1, LXN, LY6D, LYL1, LYPD8, LYPLAL1, LYSMD2, LYST, LZIC, MACC1, MACROD1, MAGI1, MAGOHB, MAGT1, MAML2, MAN1A2, MAN2B1, MAN2C1, MANEAL, MANF, MAOA, MAOB, MAP1B, MAP2, MAP2K1, MAP2K5, MAP2K6, MAP3K11, MAP3K13, MAP3K15, MAP3K4, MAP3K9, MAP4K4, MAP7D1, MAPDA, MAPK8IP2, MARCKSL1, MARK1, MARVELD2, MAST2, MAST3, MAST4, MASTL, MATCAP1, MATN2, MBD2, MBD3, MBD4, MBD5, MBD6, MBIP, MBNL1, MBNL3, MBOAT2, MBOAT7, MBTD1, MCEE, MCF2L, MCM3, MCM7, MCOLN1, MCOLN3, ME1, ME2, MEF2D, MEGF9, MESP1, MET, METRNL, METTL23, METTL25B, METTL6, MEX3C, MEX3D, MFGE8, MFHAS1, MFN2, MGA, MGAM, MGST2, MIB2, MICAL1, MICAL2, MICAL3, MICALL2, MICU3, MID1IP1, MIER3, MIMS2, MKKS, MLH3, MLLT10, MLLT3, MLXIP, MMAA, MMGT1, MMP14, MMP16, MMP7, MOB3B, MON1A, MON1B, MON2, MORC3, MOV10, MPND, MPRIP, MPST, MPZL1, MRPS11, MRPS17, MRPS5, MRPS9, MS4A1, MS4A8, MSANTD2, MSH6, MSI1, MSI2, MSMO1, MSRB2, MTA2, MTA3, MTCL2, MTERF2, MTG2, MTHFD1L, MTHFD2, MTHFD2L, MTHFR, MTIF2, MTMR10, MTMR2, MTMR3, MTMR7, MTPN, MTRF1L, MTSS1, MTUS1, MTX2, MXD4, MXI1, MYCBP2, MYCL, MYEF2, MYLIP, MYO18A, MYO19, MYO1B, MYO1C, MYO5A, MYO6, MYO7B, MYO9A, MYOM3, MYRF, MYRFL, MYSM1, MYT1, N4BP1, NAA15, NAA50, NAAA, NAALADL1, NACC2, NAGPA, NALCN, NALF2, NARS2, NAV2, NBEAL1, NBEAL2, NBL1, NCALD, NCAM2, NCAPD3, NCBP2, NCK1, NCKAP5, NCOA7, NCOR1, NCOR2, NDFIP1, NDRG2, NDUFA10, NDUFAF6, NDUFS1, NECAP1, NECAP2, NEDD4, NEDD9, NEFL, NEGR1, NEK1, NEK7, NETO1, NEURL1, NEURL1B, NEURL3, NEUROG3, NFAT5, NFATC2, NFATC2IP, NFIA, NFKB1, NFKBIZ, NFS1, NFX1, NHERF2, NHERF4, NHP2, NHSL3, NIPA1, NIPAL1, NIPAL3, NISCH, NKIRAS2, NKRF, NLK, NLRX1, NMB, NME3, NME9, NMT2, NOL3, NOP56, NOP58, NOS1AP, NOSTRIN, NOVA1, NOXA1, NPC1, NPC1L1, NPEPL1, NPEPPS, NPHP3, NPM3, NPTX2, NPW, NQO2, NR0B2, NR1D2, NR1H3, NR2C1, NR2C2, NR2F2, NRAS, NRDC, NRG2, NRN1, NRP1, NSD1, NT5C2, NT5C3B, NT5DC1, NTHL1, NTMT1, NUAK2, NUBP2, NUCLEOLIN, NUDT16, NUDT5, NUMB, NUP210, NUP62, NXN, NYNRIN, OAZ2, OCIAD2, OGDH, OLFM4, ONECUT2, OPTN, ORMDL1, ORMDL2, OSBPL10, OSBPL9, OSGIN1, OTC, OTUD6B, OVOL1, OVOL2, OXCT1, OXNAD1, OXR1, OXSR1, P4HA1, P4HTM, PABIR2, PABPC1L, PACS2, PAFAH1B1, PAFAH1B2, PAIP2, PAK1, PAK1IP1, PALS1, PAOX, PAPSS1, PAQR8, PARD3, PARD6A, PARD6B, PARP1, PARP12, PARP14, PARP8, PAX4, PAXBP1, PAXIP1, PBX2, PBX3, PCBD2, PCBP4, PCCB, PCDH8, PCED1A, PCGF3, PCGF5, PCGF6, PCK1, PCMTD1, PCSK2, PCSK7, PCYOX1L, PCYT1A, PCYT1B, PDE1C, PDE3A, PDE3B, PDE4D, PDE7A, PDE8A, PDE8B, PDE9A, PDGFA, PDHA1, PDIA4, PDK3, PDK4, PDLIM2, PDLIM4, PDX1, PDZK1, PDZRN3, PEG3, PELI3, PER1, PER3, PEX6, PFKFB2, PFKFB3, PFKM, PFKP, PFN2, PGAP1, PGLYRP1, PGM1, PGM2, PGM2L1, PGM3, PGP, PHB1, PHC1, PHF12, PHF2, PHKB, PHKG1, PHLDA1, PHLDA2, PHLDB3, PHLPP2, PHOSPHO2, PHYKPL, PI4K2A, PI4KA, PIAS4, PICALM, PIERCE2, PIH1D1, PIK3C2A, PIK3C2B, PIK3C3, PIK3CA, PIK3CB, PIK3R1, PIKFYVE, PIM3, PIN1, PIP4K2B, PITPNA, PITRM1, PITX1, PJA1, PKD1, PKIB, PKIG, PKLR, PKN1, PKP3, PKP4, PLA2G10, PLA2G2F, PLAGL1, PLCB3, PLCB4, PLCG2, PLCL1, PLEC, PLEK2, PLEKHA1, PLEKHA3, PLEKHA4, PLEKHA7, PLEKHB1, PLEKHH1, PLEKHM1, PLEKHM2, PLIN3, PLIN5, PLK2, PLLP, PLPP1, PLPP5, PLPP6, PLPPR2, PLS3, PLXNA1, PLXNA2, PLXNA3, PLXNC1, PMM1, PMM2, PNMA2, POFUT4, POGK, POLB, POLD4, POLE4, POLK, POLL, POLR1B, POLR2B, POLR3H, POLR3K, POMGNT1, POMT2, PON2, PON3, POR, POU2F2, PPAN-P2RY11, PPARA, PPARG, PPARGC1A, PPCS, PPDPF, PPIC, PPIL2, PPIL4, PPIP5K2, PPM1K, PPM1N, PPP1R12A, PPP1R12C, PPP1R13B, PPP1R14D, PPP1R1A, PPP1R3C, PPP1R9A, PPP2CA, PPP2CB, PPP2R1B, PPP2R2B, PPP2R3A, PPP2R5C, PPP2R5E, PPP4R3A, PPP4R3B, PPP6R1, PPT2, PQBP1, PRAP1, PRDM15, PRDM2, PRDX1, PRDX4, PRELID2, PRKAA1, PRKAA2, PRKACB, PRKAG2, PRKCI, PRKCZ, PRKD2, PRKDC, PRLR, PRMT6, PRMT7, PRMT9, PRP4K, PRPF19, PRPF40A, PRPSAP1, PRR14L, PRR15, PRR36, PRR7, PRRG2, PRRG4, PRSS16, PRSS2, PSCA, PSD3, PSENEN, PSKH1, PSMA5, PSMB10, PSMB4, PSMB9, PSMC3, PSMD1, PSMD3, PSPC1, PTBP3, PTCD1, PTCH1, PTDSS1, PTGER2, PTGER3, PTK2, PTPN12, PTPN2, PTPN21, PTPN3, PTPN4, PTPRD, PTPRH, PTPRM, PTPRN, PTPRS, PURB, PUS1, PUS3, PUS7L, PXK, PXMP2, PYROXD1, QRICH1, QSOX2, QTRT1, R3HCC1L, R3HDM1, RAB11FIP4, RAB13, RAB15, RAB20, RAB24, RAB26, RAB27A, RAB27B, RAB28, RAB30, RAB3B, RAB40B, RAB40C, RABEP1, RAC3, RAD50, RAI1, RALA, RALB, RALGPS1, RAMP1, RANBP9, RAP1GAP, RAPGEF3, RAPGEF5, RAPGEF6, RAPH1, RARA, RARRES1, RASA2, RASGEF1B, RASGRF2, RASGRP1, RASL10B, RASSF4, RASSF6, RASSF7, RASSF9, RB1, RBAK, RBBP8NL, RBL2, RBM12B, RBM14, RBM26, RBM45, RBPJ, RCAN2, RCAN3, RCCD1, RCOR1, RCOR2, RDH11, RECQL, REEP4, REG1B, REM2, REPS2, RET, RETSAT, REV1, REV3L, RFC2, RFXANK, RGS4, RHOBTB3, RHOD, RHOF, RHOU, RHPN1, RHPN2, RILPL2, RIMKLA, RIMS2, RIOK1, RIPK4, RIT1, RLF, RLIM, RMDN1, RMDN3, RMND5A, RNASEH1, RNF111, RNF121, RNF13, RNF149, RNF180, RNF183, RNF2, RNF20, RNF216, RNF217, RNF38, RNF43, RNFT1, RNGTT, RNPEP, ROCK2, RORA, RORC, RPAP3, RPP25L, RPRD1B, RPRD2, RPS6KA2, RPS6KA3, RPS6KA5, RPS6KA6, RPS6KB2, RRAGB, RRAGC, RRAGD, RRM2B, RRP1, RSBN1L, RSL24D1, RSPH1, RTCA, RTN1, RTN2, RTP4, RUBCN, RUNDC3A, RUNDC3B, RUNX1T1, RUSC1, RUVBL1, RYK, S100A1, S100A16, S100A6, SACK1E, SACM1L, SAFB, SAMD12, SAMD14, SARS2, SASH1, SAT1, SAT2, SATB1, SBNO1, SC5D, SCAMP4, SCD, SCFD1, SCFD2, SCIN, SCLY, SCN3A, SCPEP1, SCRIB, SCRN2, SDC4, SDE2, SEC14L1, SEC16B, SEC22A, SEC22C, SEC24A, SECISBP2, SEL1L, SEL1L3, SEMA3B, SEMA3D, SEMA4A, SEMA5A, SEMA6D, SENP2, SENP5, SENP6, SENP7, SERGEF, SERHL2, SERINC5, SERP2, SERPINB5, SERPINF2, SERTAD1, SESN2, SESTD1, SETD2, SETD7, SFRP5, SFT2D1, SFXN1, SFXN4, SFXN5, SGK1, SGMS1, SGMS2, SGPL1, SGPP1, SGSM1, SGTA, SH2B3, SH2D4A, SH3BP1, SH3BP4, SH3BP5, SH3PXD2A, SHANK2, SHB, SHISA2, SHKBP1, SIAH1, SIK2, SIKE1, SIL1, SIN3B, SIPA1, SIPA1L3, SIRAL1, SIRT1, SIRT2, SIRT7, SIX5, SKI, SKIC2, SLAIN1, SLAIN2, SLC12A5, SLC12A8, SLC12A9, SLC13A1, SLC13A2, SLC16A10, SLC16A3, SLC16A5, SLC16A9, SLC17A5, SLC18A2, SLC22A23, SLC22A3, SLC25A13, SLC25A14, SLC25A22, SLC25A23, SLC25A28, SLC25A35, SLC26A11, SLC26A2, SLC26A3, SLC26A4, SLC27A2, SLC27A4, SLC28A3, SLC29A4, SLC2A13, SLC2A5, SLC2A8, SLC30A4, SLC30A7, SLC31A1, SLC35A2, SLC35A4, SLC35A5, SLC35D3, SLC35F2, SLC35G1, SLC35G2, SLC35H1, SLC36A1, SLC37A4, SLC38A9, SLC39A13, SLC39A4, SLC39A5, SLC41A3, SLC43A1, SLC43A2, SLC44A3, SLC44A4, SLC45A4, SLC4A2, SLC51A, SLC52A2, SLC5A6, SLC5A9, SLC6A6, SLC71A2, SLC75A1, SLC7A2, SLC7A5, SLC7A8, SLC7A9, SLC9A1, SLC9A2, SLC9A6, SLC9A8, SLCO2A1, SLCO2B1, SLF1, SLF2, SMAD1, SMAD4, SMAD5, SMAD6, SMAP1, SMAP2, SMARCC2, SMC1A, SMC6, SMG7, SMNDC1, SMURF1, SNED1, SNIP1, SNRK, SNRNP48, SNRPA1, SNRPN, SNX1, SNX10, SNX11, SNX13, SNX15, SNX18, SNX2, SNX21, SOCS1, SORBS1, SORBS2, SOS1, SOWAHA, SOX13, SOX9, SP1, SPAG5, SPATA13, SPATA6L, SPATC1L, SPATS2L, SPDEF, SPEN, SPG7, SPHK2, SPHKAP, SPIN1, SPIRE1, SPNS2, SPOCK2, SPOP, SPOPL, SPPL2B, SPRYD3, SPRYD4, SPSB2, SPTLC1, SRC, SRCAP, SREBF1, SRP54, SRPK1, SRPRA, SS18, SS18L1, SSH3, SSTR2, SSTR5, ST14, ST3GAL6, ST6GAL1, ST6GALNAC2, ST6GALNAC4, ST7L, STAG2, STAM, STAM2, STARD4, STAU1, STAU2, STIM1, STIP1, STK17B, STK3, STK32C, STK33, STK36, STK38L, STK39, STK40, STMN2, STON2, STOX2, STRADB, STRBP, STT3A, STX6, STX7, STX8, STXBP5L, STXBP6, STYK1, STYX, STYXL1, SUCLA2, SUCLG2, SUGP2, SUGT1, SULT1B1, SULT1C2, SULT2B1, SUMF1, SUN1, SUN2, SUPT20H, SUSD6, SV2C, SVIL, SWAP70, SYAP1, SYBU, SYCE1L, SYN2, SYNGR1, SYNGR2, SYNJ1, SYT11, SYT17, SYTL1, SYTL2, SYVN1, TADA2A, TAF15, TAF3, TAF6L, TAF7, TAF9B, TANC2, TAOK1, TAPBPL, TASP1, TATDN3, TBC1D10B, TBC1D14, TBC1D16, TBC1D24, TBC1D30, TBC1D8, TBC1D8B, TBCE, TBKBP1, TBL2, TCEA2, TCF12, TCF4, TCF7L2, TCP1, TCP11L1, TCTN1, TEC, TECPR2, TEF, TEP1, TERF2, TESK1, TET2, TET3, TFE3, TFEB, TFF1, TFIP11, TFPI2, TGFBR3, TGIF1, TGM3, THAP7, THBS1, THOP1, TIA1, TIAM2, TIFA, TIGD2, TIMM17A, TIMM17B, TIMM8B, TIMP1, TIMP4, TINAGL1, TIPE1, TJP1, TLCD1, TLE2, TLK1, TLN2, TM2D2, TM4SF20, TM7SF2, TMC4, TMC5, TMCC1, TMCC3, TMED1, TMED7-TICAM2, TMEFF2, TMEM102, TMEM126A, TMEM131, TMEM132A, TMEM14A, TMEM161A, TMEM161B, TMEM184A, TMEM229B, TMEM25, TMEM38B, TMEM39B, TMEM63A, TMEM63C, TMEM74B, TMEM86A, TMEM87A, TMEM8B, TMEM9, TMIGD3, TMOD3, TMPRSS4, TMPRSS6, TMT1A, TMT1B, TMUB1, TMX4, TNFAIP1, TNFRSF11A, TNFRSF1A, TNIP2, TNNC2, TNPO3, TNRC18, TNRC6C, TNS3, TOM1, TOM1L2, TOMM34, TONSL, TOP1, TOP3B, TOR1AIP1, TOR3A, TOR4A, TOX3, TOX4, TP53BP2, TP53INP1, TPCN2, TPD52L1, TPM4, TPP2, TPPP3, TPRN, TRA2A, TRAF3, TRAF5, TRAF7, TRAM1, TRAPPC10, TRAPPC6B, TRIB3, TRIM13, TRIM14, TRIM26, TRIM27, TRIM3, TRIM31, TRIM33, TRIM35, TRIM37, TRIM39, TRIM41, TRIM62, TRIM7, TRIM8, TRIO, TRIOBP, TRIP12, TRMT10B, TRMT1L, TRMT61A, TRPC1, TRPC4, TRPC7, TRPM2, TSC22D2, TSC22D3, TSHZ1, TSLIG3A, TSLIG3B, TSN, TSPAN12, TSPAN15, TSPAN2, TSPAN31, TSPAN5, TSPO, TST, TSTD1, TTBK2, TTC12, TTC21B, TTC4, TTC7A, TTLL7, TTPAL, TTR, TTYH1, TTYH2, TTYH3, TUBB3, TUBGCP2, TUBGCP6, TUFT1, TULP2, TULP3, TULP4, TUSC3, TWF1, TXNDC12, TXNDC5, TXNDC9, TYW3, TYW5, UAP1L1, UBAP1, UBAP2, UBAP2L, UBE2D1, UBE2E1, UBE2J2, UBE2Q1, UBL7, UBN1, UBN2, UBQLN4, UBR1, UBR2, UBTD2, UBTF, UBXN10, UBXN2A, UFSP2, UGT8, ULK1, UNC13B, UNC45A, UNC5CL, UNC93B1, UPB1, UPP1, USP1, USP10, USP11, USP19, USP22, USP24, USP27X, USP33, USP34, USP37, USP4, USP40, USP48, USP50, USP6NL, USP7, VAMP4, VAMP7, VANGL2, VARS2, VAV2, VAV3, VIM, VLDLR, VPS11, VPS13C, VPS13D, VSTM2L, VTI1A, WARS2, WASF1, WBP1, WDFY2, WDR43, WDR54, WDR59, WDR75, WNK2, WNK4, WNT3, WSCD1, WWP1, XDH, XPNPEP1, XPNPEP2, XPO1, XPO7, XRCC5, XRCC6, XTBD1, XXYLT1, YBEY, YBX3, YEATS2, YIF1A, YIF1B, YIPF6, ZBTB10, ZBTB14, ZBTB16, ZBTB20, ZBTB34, ZBTB38, ZBTB41, ZBTB44, ZBTB48, ZBTB6, ZBTB7A, ZBTB7C, ZC3H11A, ZC3H12A, ZC3H18, ZC3H3, ZC3H6, ZC3H7A, ZCCHC14, ZCCHC2, ZCCHC7, ZCCHC9, ZDHHC1, ZDHHC18, ZDHHC20, ZDHHC23, ZDHHC5, ZDHHC8, ZFAND2A, ZFAND3, ZFHX2, ZFP30, ZFP36L1, ZFP62, ZFP64, ZFPM1, ZFY, ZHX1, ZKSCAN1, ZKSCAN4, ZMAT3, ZMIZ1, ZMIZ2, ZMYM1, ZNF18, ZNF182, ZNF189, ZNF205, ZNF219, ZNF22, ZNF248, ZNF260, ZNF276, ZNF280D, ZNF281, ZNF292, ZNF329, ZNF335, ZNF34, ZNF362, ZNF384, ZNF395, ZNF397, ZNF398, ZNF407, ZNF410, ZNF445, ZNF45, ZNF462, ZNF467, ZNF503, ZNF518A, ZNF524, ZNF526, ZNF566, ZNF579, ZNF639, ZNF644, ZNF653, ZNF672, ZNF687, ZNF692, ZNF697, ZNF704, ZNF711, ZNF740, ZNF76, ZNF770, ZNF771, ZNF784, ZNF787, ZNF821, ZSCAN2, ZYG11B

Column: 13619_2022_118_MOESM3_ESM.xlsx-Fig_2E-gene
Caption: widely expressed in all species (C1) and species-specific modules (C2-C7) (Fig. 2E and Table S**3**)  Additional file 3: Table S3. Shows conserved and distinct gene modules across five species in Fig. 2E
Genes (344): AADAC, ABCG8, ACAA2, ACAD11, ACADVL, ACSL4, ACSL5, ACSS1, ADAM10, ADRA2A, AGR2, AGT, AKR1B1, AMOT, AP2S1, APOC2, APOE, AQP3, AQP4, ARG2, ARL4D, ARPIN, ASF1A, ASH1L, ASNS, ASPA, ATF4, ATP1B3, ATP2B1, ATP6AP1, BAG3, BAMBI, BCL11A, BCL11B, BHLHE40, BIRC2, BLVRA, BMP7, BST1, C15orf62, C1GALT1, C1QTNF1, C3, C5, C6, CAMK1D, CBR3, CCNG2, CD1D, CD200, CD38, CD82, CDHR1, CDHR2, CDHR5, CDK10, CDK6, CEACAM20, CEBPG, CERS4, CFD, CLCA4, CLDN23, CMPK2, COASY, COX11, CPS1, CRELD2, CRIP1, CRYL1, CSNK1A1, CSRP2, CST6, CTNNA1, CTSS, CXCL10, DAB2, DAGLA, DBNL, DDAH2, DDX17, DDX39A, DEGS2, DEPDC1B, DEPTOR, DNAJB1, DNAJB9, DNMBP, DUOXA2, DYNC1H1, EFNB2, EHD4, EIF4A2, EIF4G2, EMC8, EMP1, ENC1, ENPP3, EPB41L3, EPHA2, EPHB3, ERBB2, EREG, ETS2, FABP3, FAM151A, FAR2, FBL, FFAR4, FGF19, FGFBP1, FHL1, FKBP8, FMO5, FOSB, FRMD4B, FTSJ3, GALE, GALNT6, GCC2, GDF15, GLOD5, GMFB, GMFG, GOLM1, GPBP1, GPD1, GRB2, GSN, GSTM3, GUCA2B, HACD1, HAGH, HBEGF, HDHD3, HECTD1, HERC6, HES1, HGFAC, HLA-DMB, HNRNPA1, HNRNPDL, HOXA9, HOXB9, HSD17B12, HSDL2, HSP90B1, HSPB1, HTRA2, ID2, ID3, ID4, IDH3A, IDH3G, IFI27L2, IFIT2, IFIT3, IGBP1, IGF1R, IGF2BP2, IGFBP2, IGFBP4, ILK, IMPDH1, ITGB1, JADE1, KCNJ13, KCNK5, KCNN4, KCTD14, KEAP1, KIF1C, KLF2, KLHL23, KRT20, LAMP2, LARS2, LLGL2, LMAN2, LPIN1, LPL, LRBA, LRP11, LYN, MAPK13, MCF2L, MGAM, MMP7, MORF4L1, MORF4L2, MPC2, MPZL2, MRPL14, MSMB, MST1, MTCH2, MX1, MYADM, MYEF2, MYO5C, NACA, NAP1L1, NAPSA, NAV2, NCBP2, NEDD4, NELL2, NEO1, NEURL3, NHERF2, NPW, NR1D1, NRARP, NRBP1, NSFL1C, NUCKS1, NUDT4, OAS2, PAFAH1B1, PANK1, PDE3A, PDK4, PDLIM1, PFKL, PGM2L1, PHF14, PHLPP2, PLAUR, PLCB1, PLCB3, PLK4, PMEPA1, POLE4, PPIC, PPP1R1A, PRAP1, PRELID2, PRR5, PSEN1, PSMA5, PSMB10, PSMD1, PTP4A2, PTPRA, PTPRC, PYCARD, PYCR1, PYGL, RAB26, RANBP2, RASD2, RASSF7, RCAN1, RCAN3, RCN2, RETNLB, RETSAT, RGS4, RHOF, RILPL2, RMDN1, RNASE1, RNF152, RNF39, RSF1, RSRC2, RUNDC3A, RUNDC3B, S100A16, S100G, SCD, SEC14L2, SEZ6L2, SFRP5, SH3GLB2, SHF, SLC12A2, SLC12A8, SLC16A1, SLC26A6, SLC27A2, SLC30A1, SLC30A2, SLC38A5, SLC39A10, SLC3A2, SLC5A1, SLC5A11, SLC5A8, SLC6A19, SLC7A4, SMG7, SMS, SNX10, SNX17, SOAT1, SOAT2, SPDL1, SPHKAP, ST6GAL1, ST6GALNAC1, STXBP2, SUCLG2, SUGT1, SULT2B1, SYCE1L, SYT5, TAP1, TCEA3, TCF7L2, TFCP2L1, TFF2, TGFBI, THBS1, TIAL1, TIMP1, TIMP2, TJP2, TKT, TM4SF20, TMEM50A, TOP1, TPD52L1, TRIM59, TRMT1, TSPAN2, TSPAN5, TSPO, TXN2, UBD, UCP2, UHRF1, UPF3B, UPK3A, UQCRC1, VEGFA, VNN1, WDR36, WSB1, YES1, ZDHHC3, ZFAND2B, ZFR, ZMYND19

Column: 13619_2022_118_MOESM3_ESM.xlsx-Fig_2E-cluster
Genes (6): C2, C3, C4A, C5, C6, C7

Column: 13619_2022_118_MOESM6_ESM.xlsx-CA7_cell_in_human-Fig_S3B-Unnamed_0; 13619_2022_118_MOESM6_ESM.xlsx-CA7_cell_in_human-Fig_S3B-gene
Caption: signatures of CA7+ cells in human, macaque and pig (Fig. 5E, S3B and Table S**6**)  Additional file 6: Table S6. Shows differentially expressed genes in CA7+ cells in human, macaque and pig in Fig. S3B
Genes (746): AAMP, ABHD11, ABHD2, ABLIM2, ACACB, ACADS, ACADVL, ACOT11, ACOT7, ACTR1B, ACTR3B, ACYP2, ADAM17, ADAMTS14, ADD3, ADRA2A, ADSL, ADTRP, AFMID, AGPAT2, AGPAT3, AGR2, AHCY, AHI1, AIG1, AKR1A1, ALDH7A1, ALDOA, ALDOB, ALS2, ANPEP, ANXA11, ANXA2, AOC1, AP1G2, AP1M2, AP2M1, AP3S1, APEX1, APH1A, APOA4, AQP3, AREG, ARFGAP2, ARHGEF12, ARL2, ARL5A, ARSG, ASNSD1, ATF6B, ATP6V0E1, ATP6V1B2, B3GALT5, B3GNT3, B3GNT7, B4GALT4, BBX, BCAP31, BCL2L14, BDH1, BRINP3, BSG, BST1, CACNA1D, CAMK1D, CAMKK2, CAMTA1, CAP1, CAPN2, CATSPER2, CCDC57, CCDC88B, CCNG1, CCNI, CCS, CCT2, CD46, CD55, CD59, CD9, CDCA7, CDH23, CDK6, CDKN2C, CEBPD, CENPV, CERS6, CFLAR, CFTR, CHCHD10, CHCHD5, CHD9, CHGA, CHMP2B, CHMP4B, CHN2, CHP2, CHPF, CHPT1, CHRM3, CIB1, CIB2, CIMAP1B, CITED2, CLDN15, CLDN23, CLDN3, CLIC1, CLTA, CLTB, CLTC, CMTM8, CNDP2, CNGA1, CNIH1, CNIH4, CNKSR3, CNN3, CNPY3, CNTFR, COMT, COPS4, CORO1B, COX4I1, COX6B1, COX7A2, COX7B, COX8A, COXFA4, COXFA4L3, CPA2, CREB1, CRTAP, CRYL1, CST3, CSTF2T, CTBS, CUX1, CXCR3, CYB561D2, CYB5A, CYB5R3, CYBRD1, DBI, DCUN1D4, DDAH1, DDAH2, DDC, DDX18, DDX27, DDX39A, DDX49, DDX54, DEF6, DENND1B, DEPTOR, DGUOK, DHRS7, DNAJA4, DNAJC11, DNAJC15, DNAJC19, DNAJC7, DNASE1, DNASE2, DNM1, DOCK8, DPEP1, DUOX1, DUSP18, DYNLL1, DYNLRB1, DYNLT1, DZIP3, E4F1, EBPL, ECHDC2, ECHS1, EDN3, EEF1D, EEF2, EFNA1, EFR3A, EIF1AY, EIF4E, EIF4E2, EIF4EBP2, ELAC2, ELF3, EMC8, EMP2, EPAS1, EPHX2, EPN3, ERAL1, ERGIC3, ESPN, ESRRA, ETHE1, EXOC1, F12, FABP2, FABP5, FABP6, FAH, FAM151A, FAM177A1, FAM219B, FAM221A, FAM3C, FAM3D, FAM89B, FASTKD1, FBL, FBP1, FBXL15, FKBP1B, FKBP2, FKBP8, FLYWCH1, FNIP2, FRAT2, FRMD4B, FRYL, FXYD3, FZR1, GALNT5, GAPDH, GAS6, GDF15, GGCT, GGT6, GID8, GJB1, GK5, GMNN, GNPTG, GP2, GPA33, GPRC5C, GPSM3, GPX1, GPX2, GPX4, GRIA4, GRINA, GSTM3, GSTO2, GTF2I, GTF3A, HACD3, HACL2, HADH, HADHA, HADHB, HARS2, HDHD3, HEBP1, HEBP2, HES1, HIF3A, HIGD2A, HINT1, HLA-DMB, HMGCL, HNRNPA1, HNRNPK, HOOK2, HPCAL1, HPRT1, HSBP1L1, HSD11B2, HSD17B11, HSD17B8, HSD3B7, HSH2D, HSPB1, HSPBP1, IDH2, IFT172, IGBP1, IL13RA1, IL17RC, ILF2, ING5, INSR, INTS6, IP6K2, IRS2, ISCA2, ISG20L2, ITM2C, JMJD6, JTB, JUNB, KANK1, KAT6A, KBTBD3, KBTBD7, KCNJ13, KCNJ3, KCNK7, KDM5D, KIAA0319L, KIF12, KLHDC3, KRT10, KRT2, KRTCAP3, LAPTM4A, LCN2, LEPROT, LETMD1, LHFPL2, LHPP, LIPH, LNPEP, LPCAT3, LPIN3, LPP, LRRFIP1, LRRFIP2, LSM7, LSM8, LSR, LTBP3, LTBP4, LURAP1L, LYPLA2, LYSMD2, LYZ, MACROD1, MAF, MANBA, MANEAL, MAOA, MAP3K13, MARCKSL1, MARVELD3, MATN2, MBD4, MCFD2, MCOLN3, MCTS1, MCUR1, MDH2, METTL17, MGST3, MIEN1, MLF2, MME, MMP14, MOB1A, MOGAT2, MORF4L1, MPC2, MPHOSPH8, MPP7, MPST, MPV17, MRPL11, MRPL13, MRPL14, MRPS7, MSLN, MSRB2, MT-ND2, MT-ND4, MT-ND5, MTMR1, MTMR11, MTR, MTX2, MYADM, MYO19, MYO1C, MYO1D, N4BP2L1, NAP1L1, NBEAL1, NBL1, NDFIP1, NDRG1, NEO1, NEURL1, NEXN, NFATC3, NFIB, NFIC, NHP2, NIPSNAP1, NME3, NOA1, NONO, NPAS2, NR1H3, NR1H4, NR4A2, NSMCE4A, NSUN6, NTMT1, NUCB1, NUMB, OAZ2, OCEL1, OCIAD2, OLFM4, ORAI3, OSBP, OSBPL1A, OSBPL3, OXA1L, P2RX4, P4HA2, P4HTM, PANK3, PAPOLA, PAQR8, PARP1, PARP12, PATZ1, PBX1, PBX2, PCBD1, PCGF5, PCK1, PCK2, PCLO, PCSK7, PDE4C, PDHA1, PDIA6, PDK2, PDK4, PDLIM1, PDLIM4, PDXDC1, PFN1, PFN2, PGM2L1, PGRMC1, PHACTR4, PHB2, PHKB, PHYHIPL, PHYKPL, PIGR, PIH1D1, PIN1, PIN4, PLA2R1, PLAGL1, PLEKHH1, PLIN2, PLIN3, PLLP, PLP2, PLS3, PLXNB1, PLXNC1, PMM1, PNKD, PNPLA2, POLK, POLR2I, POLR2J3, PPA1, PPA2, PPCS, PPDPF, PPIA, PPIB, PPIC, PPM1A, PPP1R14D, PPP1R1B, PPP2R1A, PQBP1, PRAP1, PRDM4, PRDX1, PRDX3, PRDX6, PRKAR1B, PRKCB, PRKCSH, PRMT7, PROX1, PRPSAP1, PRR15, PRR3, PRRG2, PRRT1, PRSS2, PSAP, PSMA2, PSMA5, PSMA7, PSMB3, PSMB5, PSMC3, PSMC4, PSME1, PSME2, PTK6, PTPRG, PTPRK, PXMP2, PXN, QSOX1, QTRT1, RAB11FIP4, RAB13, RAB25, RAB27B, RAB2A, RAB4A, RAB7A, RAB8A, RAD23A, RAD51C, RALGPS1, RAMP1, RANBP1, RARRES1, RASD1, RASSF6, RBBP8NL, RBMX2, RBP2, RBPJ, RCCD1, RCN2, RDH10, REEP5, REG1B, RELB, RGS2, RHOBTB3, RHOU, RNASE1, RNF114, RNF126, RNF152, RNF5, RPL24, RPL26, RPL32, RPL35, RPL8, RPLP2, RPP25L, RPS27A, RPS3, RPS5, RSF1, RSL1D1, RSL24D1, RSPH1, RUNDC3B, S100A10, S100A13, S100A4, S100A6, SAT1, SAT2, SCARB2, SCD, SCN9A, SDC1, SDSL, SEC13, SEL1L3, SERP1, SERP2, SERPINB5, SERPINB6, SEZ6L2, SH3BGRL, SH3D19, SHARPIN, SHD, SIKE1, SIPA1L3, SIRT2, SKIC8, SLC10A2, SLC13A2, SLC17A4, SLC1A5, SLC20A2, SLC25A11, SLC25A37, SLC25A38, SLC25A39, SLC27A3, SLC27A4, SLC30A1, SLC30A7, SLC37A4, SLC39A14, SLC39A4, SLC39A5, SLC3A1, SLC44A1, SLC44A3, SLC4A7, SLC7A1, SLC7A9, SLPI, SMIM24, SMPDL3B, SNRNP35, SNRPB2, SNRPG, SNRPN, SNX17, SNX7, SOAT1, SOD1, SORBS2, SOX6, SPATS2L, SPON1, SRI, SRSF3, SRSF5, SRSF9, SSBP2, SSH2, STAP2, STARD10, STARD7, STK38, STOML2, STPG1, STT3B, STX16, SULT1B1, SULT1E1, SURF1, SYAP1, SYCE1L, SYNGR2, SYT13, TAF11, TAF7, TATDN1, TBL1XR1, TCAF1, TCEA3, TCEAL8, TCTN3, TECR, TFPI, TGIF1, THOP1, TIAL1, TIMM17B, TIMM8B, TJP3, TKT, TLCD2, TLE4, TM9SF3, TMA7, TMC4, TMC5, TMED1, TMED3, TMEM116, TMEM123, TMEM126B, TMEM14A, TMEM167A, TMEM176B, TMEM248, TMEM25, TMEM50B, TMEM59, TMEM60, TMEM74B, TMF1, TMPRSS4, TMT1A, TMT1B, TMUB1, TMUB2, TMX4, TNFRSF1A, TNFRSF25, TNNC2, TNRC6B, TONSL, TOX, TPST2, TRAK1, TRNAU1AP, TSPAN1, TSPAN13, TSPAN17, TSPAN3, TSPAN8, TSTD1, TTC1, TUFM, TULP4, TXN2, TYW3, UBE2A, UBE2B, UBE2D2, UBE2E1, UBE2G2, UBE2I, UBQLN2, UBXN2B, UBXN4, UBXN6, UGT2A3, UNC45A, UNK, UPF3A, USP53, VDAC2, VTI1B, WASF2, WDFY2, WDR45, WNK2, XDH, XRCC6, YIF1B, YIPF4, YY1, ZDHHC3, ZDHHC4, ZKSCAN1, ZMAT2, ZNF213, ZNF516, ZNF524, ZNF703, ZNF704, ZNF768, ZSCAN26

Column: 13619_2022_118_MOESM6_ESM.xlsx-CA7_cell_in_macaque-Fig_S3B-Unnamed_0
Genes (54): APOA1, ARHGEF16, ASAP3, CALHM3, CBR3, CCDC13, CNDP1, CTSC, CUL5, CUL7, DEPDC5, DOK4, DPH2, EFNA2, FAAH, FETUB, GDPD3, GLA, HES2, KIF17, KLHL23, LETM1, LGALS3, MGRN1, MRC2, MRI1, MUC13, NBEAL2, OSBPL2, PDGFRA, PHLDB1, PLEKHA1, PPM1B, PPM1J, PPP2R5B, PRICKLE4, PRKCH, PRSS36, PSMD9, RAB15, RAP1GAP, RDH5, S100A16, SCAMP5, SCAP, SH3BP1, SLC25A43, SLC6A7, TFF2, TINAGL1, TNK2, VNN1, YJEFN3, ZC3H10

Column: 13619_2022_118_MOESM6_ESM.xlsx-CA7_cell_in_macaque-Fig_S3B-gene
Genes (66): APOA1, ARHGEF16, ASAP3, BHLHE40, CALHM3, CBR3, CCDC13, CFLAR, CNDP1, CTSC, CUL5, CUL7, DBNDD2, DEPDC5, DNAJC25, DOK4, DPH2, EFNA2, FAAH, FETUB, GDPD3, GLA, GNAS, HES2, KIF17, KLHL23, LETM1, LGALS3, LYST, MAN2B1, MBD3, MGRN1, MRC2, MRI1, MUC13, NBEAL2, OSBPL2, OTOP2, PBX1, PDGFRA, PHLDB1, PLEKHA1, PPM1B, PPM1J, PPP2R5B, PRICKLE4, PRKCH, PRSS36, PSMD9, RAB15, RAP1GAP, RDH5, S100A16, SCAMP5, SCAP, SH3BP1, SLC25A43, SLC6A7, TBC1D25, TFF2, TINAGL1, TNK2, TUBB2B, VNN1, YJEFN3, ZC3H10
